Paper: PMC11288953
Source: Rummagene, which extracts columns of genes from supplementary tables. Genes are given as human symbols even where the study used another organism, and not in the table's order.

Column: fnagi-16-1437278.nxml-Table_4-Gene; fnagi-16-1437278.nxml-Table_5-Gene
Genes (6): PLK2 SLC30A3 GABRA3 DRD5 CALB1 NDST3

Column: Table_4.xlsx-common-ens_gene
Genes (843): LDLRAP1 RBM7 SLC10A4 LSP1 PPP2R1B GPRC5B SIRPB2 ZBTB34 CAMKK2 CD84 PAPOLA RFTN2 ATP5MC1 CHRAC1 TMC8 CACNG1 H2AC11 SMIM35 PIK3R5 LRIT2 PELI2 LRRC53 FMNL3 HOOK2 ANKRD40 ITPRIP ARHGAP8 ARHGAP45 CACNB2 ZBTB37 FTSJ1 SH2D5 SERPINA5 MAK EDA EFCAB10 ARHGEF10 CCKBR LRFN5 LOC122539214 FAM53B PCDH7 PDK4 LYRM4 GOLGA8A ATM CDKN2C PPP3CA GIPR FKBP1B DPCD NSG2 PNMA8B OLR1 CLIC4 CA10 UAP1L1 SYNE3 MAP4K5 MYOT ARHGEF9 PCF11 LAMA2 VEZF1 SIRT1 PRRG4 SAMD10 SMC1A AP1S1 TLN1 TTLL1 YBX1 OLFML2B FNBP1 GZMM RHBDD2 ARHGEF1 WDHD1 DPEP2 CRMP1 ZNF90 JMJD6 SLC26A9 CASC3 CIAPIN1 BNC2 JDP2 SLX1A DDIT4 CR1 AVL9 POGK MPST ZBTB1 PCDH19 GDPD3 AFF1 C2orf68 RFFL CCK LOC112694756 SEC22A NKX2-2 LRATD1 PPP1R7 TLR5 THOC6 REEP4 TJAP1 TBC1D2 PPM1D DNAH8 TBX6 COP1 VPS33B RNFT2 SEPTIN10 PLIN3 POLK MAN2A1 NICN1 TOB2 FZD5 TGFBI NDRG1 SLC5A3 SERPINE1 SLC51B POLD1 LRP2 SGK1 KEAP1 SHROOM4 FOXN2 HMG20B SRGAP1 SLC38A8 PTBP1 CNKSR3 HTATIP2 ORC6 LILRB5 PCSK6 CDC25B EVI2B SLITRK3 KIF1C SASH1 COG1 JAKMIP1 STOML1 MSR1 FCGBP ASPA CYP27A1 EIPR1 STAG2 TES RNF217 ECE1 CEP350 NRSN2 TAF3 SLC1A5 ARRDC2 ENC1 TNFRSF12A TASP1 CHST3 CAMK4 DNAH3 LRRC20 MAPKAPK2 SWT1 REL OCIAD2 RDX ADAT2 PPME1 INPP5D NCAPD2 MIA QKI TNFAIP8 PPP2R1A MTUS1 SIDT1 CUX1 GJD3 PTH2R SHKBP1 ROCK1 GABRR2 WHRN DNAL4 C1orf216 CGN DHRS11 OTUD7B PCDH8 IVNS1ABP STAG1 AMER2 USP54 DRD5 ANP32B ZBTB5 RAB30 SPR ABCC2 MAGEE1 GABRA3 ZNF652 CHD9NB CADPS RIPOR3 GAB2 DNAJC30 KCNE1 PLAAT3 C2orf80 CAMKK1 RGS3 TJP3 CBFB MORN2 CAVIN1 RTKN VMO1 ANKRD18A PRKX FOS DEK CYP20A1 FNDC1 WASL RUNX2 AMPD3 TMEM119 SLC4A2 SALL1 PRSS3 ST6GALNAC3 MRPS11 RBL2 NHEJ1 TMC6 DOCK2 ARF1 FAM241B PLPP2 CKLF-CMTM1 NIPSNAP1 SLC4A9 SGIP1 SLC45A3 RELN NTRK3 ASIP MOB3B NYNRIN MCL1 SLC39A10 EFHD1 ANO3 MKNK2 BMP1 SLC30A3 PISD ACSL1 CTNNA1 FXYD5 PKN2 CEACAM1 LRRC63 METTL25B BMF IL2RG GRM1 FCHO1 ITGAL NPTN OR7C1 MAPRE3 CPM FMNL2 ZC3H11A SERPINH1 PLEKHA4 LDB2 BTN3A2 COL23A1 PAN2 CFAP263 DOCK8 NME1 MS4A14 BAZ2B UHRF1 CLIP3 ALOX15B KANSL1L SIGLEC1 DMRT2 CLMN SYN1 MAP3K3 PARP4 RNF125 CREB3L2 ADAM10 HP1BP3 TREM2 MTMR1 TMEM177 RESF1 RENBP PIDD1 CHCHD6 TESPA1 CALB1 OLFM1 RNF152 BFSP1 CFAP45 RASAL3 SLC44A1 CSRNP1 DYSF CELSR1 CHD1 CSF1 LAMP5 HSPB7 C10orf90 SCAMP2 MPV17L2 TRIP10 ARAP1 MRTFB YWHAZ AHI1 DTHD1 KCNJ2 NPC1 TMEM9 MITD1 KCNJ5 GLTP LCORL EXOC6 CPQ DTNB IRF2BP2 SLC37A2 CDH9 RALGDS BAZ1A TTC39C CDK5RAP2 OTULIN VSTM5 CDKN1C EFCAB14 SP1 TIMELESS TRIM65 THEMIS2 PLXND1 TGFB1I1 TNS1 AARSD1 GRN MINDY1 DOCK5 SOX10 HMGCR ST6GALNAC5 TSPAN7 LRRC1 ZNF24 RNF213 PCED1A ERICH3 TMOD1 GYPC OGA TTC7A DUSP1 MIER3 TNFSF14 CAPN3 NCAPG CLEC5A ABCC12 UROS LTBP2 DEPTOR ATP11C CFD ATF7 SAP25 PTPN7 ITGA11 CRYAB CPT1B CMTM3 ZNF621 RASGRP3 MYBL1 PRDM1 PPP3R1 GABPB2 SPACDR ACTL6A PTGES3L-AARSD1 ZBTB16 MDM2 SOAT1 ATP5IF1 CENPW PTMA RASSF3 UBE2E3 ITPRID2 DNAAF3 TMEM273 BCL2L11 TINAGL1 CLIC6 USP11 FRMD5 PIP4K2A RSPH9 BOK ATF7-NPFF ZBED6 NELL1 ADD2 SMAD5 DTX2 SGK3 UBE2V1 MUSK ARHGAP9 IL5RA ST8SIA3 CEP135 RNF112 ENGASE MAFF PER1 CCR6 NWD2 SRPK3 MECR MORC4 NEUROD1 CSRP1 TARBP1 GAB1 IQGAP1 RNASE6 ALDOA SHB MAP3K11 GFAP FRMD4B SIK1 GRHL1 TTC8 RTN4IP1 DDX39A CD164 FPR3 SMIM10L2A VPREB3 ZBTB7B CADM3 STK10 CERS2 SMYD3 MTMR10 DNAAF11 CDK19 LZTS2 CAV1 DLG3 VSTM2L SYNM PLXNB1 APOBR ZMYND10 PHF3 MORN4 MDH2 OR4D1 INHBA ARPC5L ICA1 DNAJC5G TSPYL2 SGF29 HSPA6 PLXNB3 TYROBP SPN CYREN RORC PCSK2 ANXA9 ACOT7 NFKBIA HSPA2 ACRBP GPR83 CD37 RAB42 HEYL AGBL4 ERBIN CD68 TMEM59L SERHL2 CD22 SNRNP48 CREB5 IL10RA PPP4R1 CLN3 SIGLEC8 REEP3 SLC7A7 ZNF644 ISG20 LAMP2 KCNV1 CYTIP TMEM150A ARF3 SHROOM1 NKX6-2 FANCC VMAC NFATC3 ATAD3C PABPC1 R3HCC1L OSCP1 AMY2A PRAM1 SLC1A6 PATL1 ATP11A DGAT2 MITF AGBL1 FBXL4 CXCR6 NMNAT2 IGFN1 GJA4 CAPS2 ZSCAN29 PLOD3 EGR3 PPFIA2 TUBB2A ADAMTS2 CFAP92 KIF19 NOS1AP GNA13 UNC13D MID1IP1 DOCK1 PAK2 HNRNPA2B1 CDH19 DPY19L4 SLC22A25 MAX TTYH2 ARAP2 RNF169 SUN2 SELENOP KLHL6 HYKK TCF12 ADARB2 MAP4K4 MAGED1 SFRP1 WDR54 SIPA1 HYDIN IP6K3 LIFR TGFB3 FAM107B CADPS2 SLC35D4 FOXO4 ANLN CRTAP MRPS23 USP40 LILRA2 SPP1 CDCP1 DIP2A PIEZO2 HBP1 TRIM56 TLE4 HUWE1 CCDC171 CYP2C8 PTAFR LAMB1 INSR TFEB CLK1 DIPK2B RWDD2B ITGA10 CXCL16 SYP RASSF9 ATP7A RAB3IL1 ABRACL KTN1 IFNLR1 CDC42EP2 HMBOX1 ACRV1 PZP PLK2 ID3 SOS2 CALY CDK18 MYO1E PTPN3 NPY5R PARVG NRN1 SYN2 KLF15 TMEM140 KCNIP4 KLF7 DGKB HAUS5 POLA1 RPS6KA1 ABCA8 KDM6A PRRT2 DRP2 C21orf91 RBFOX1 MAN2B1 DNAJB1 ATP6V1H CENPF PAXBP1 FJX1 FAM222A BSCL2 SYNE2 NR4A3 GRIK2 RFK ENO4 EXT1 ITGB1 RIN3 ITGA5 ADIPOR2 LCN6 SPG11 CRYBG3 TAFA4 PHYHIP CRY2 ANKRD42 TAFA1 SH2D6 PRMT2 MOCS1 ATG16L2 TMEM63A MRPL28 UCHL1 MTFR1 HIGD1C HSD17B1 SPAG6 TTC31 C5AR1 H2BC21 DRC7 NAPSA GOLGA8B TMEM130 TPBGL BIRC3 PRICKLE1 WASF1 BABAM2 ARHGEF28 S100A4 KLK5 ARK2C PREX1 EMP3 SWAP70 MYO1F RBL1 FDX2 RGS1 CLDN15 DRC3 LGALS9 ABCA6 OR7A5 GARRE1 RNF128 MRTO4 COLGALT1 PHF19 DDX10 BTC LCN10 ATF3 CLDND1 TRIM54 MLKL SPTLC2 SLC38A2 SLC17A9 HRK PCYOX1L GJC1 NDST3 OLFM4 NADSYN1 CGREF1 KAT6A PROC BLCAP CDH3 CLCA4 PFKM SLC38A10 ELF1 ERBB3 TRPV3 WASHC4 RAPGEF3 HEXD SYNGR2 EPS8 HIP1 ABCC3 SIK2 RMI2 RELA TJP2 C11orf87 CKLF CLDN16 MS4A8 FRYL MYO9B FIBCD1 ZCCHC12 ZNF274 RTF1 DIP2B ADAMTS3 BRCA1 RUNX3 CRACDL CHGB C15orf62 PRRG1 GPI LYRM9 PLEKHB1 MANBA CYP2E1 CARD8 GRP ALX3 TRMT13 ELF2 CORO1B SERPINF2 KIAA0319 VWA3B SLC6A12 MGAT1 HMOX1 PPFIBP2 CTSS MXI1 TNFRSF10A WASF2 NCOA3 AMOTL1 PPP1R15B ZDHHC23 KAZALD1 MARCO IKZF2 CNTN2 ATRNL1 ABCA9 KANK2 NELL2 ZFP36L2 REST MAP3K19 CAMK1G SPSB1 LCLAT1 ENPP1 MEGF10 TRIM5 PROSER2 PXK RUNDC3B RHOV ADAMTSL3 PTK2B NEK9 FBXL7 NFKB1 TOMM40L

Column: Table_4.xlsx-common-symbol
Genes (844): DHRS11 NPTN RUNX2 WASF2 TRIM5 CORO1B ABCC3 FRMD5 BIRC3 PCDH8 GNA13 HYDIN USP54 LRATD1 SLC38A2 CYP2C8 MIA LYRM9 PLAAT3 SPP1 EFCAB14 SUN2 WDR54 LCN10 SYNE2 RELA PKN2 DOCK1 DTX2 CLMN MYOT CCDC171 GARRE1 NAPSA CD164 EIPR1 TLE4 SLC17A9 SPG11 CENPW CAMKK1 MTUS1 KIAA0319 BNC2 ST8SIA3 COLGALT1 CAMK4 MAGED1 RORC CTNNA1 FPR3 CXCR6 AHI1 NRSN2 KLF15 WASL TTC7A UBE2E3 FOS MAP4K5 ARAP1 PPP3CA AVL9 HSPA6 CAV1 PATL1 SWT1 MPV17L2 EXOC6 CAPS2 MAN2B1 DPEP2 GRHL1 TRPV3 DEPTOR LYRM4 EXT1 SELENOP CLCA4 THOC6 CHD9NB LAMP5 HRK OR7A5 DNAJC30 PTBP1 FOXN2 ATF7-NPFF LDB2 ACRV1 GRP R3HCC1L CFAP45 NEUROD1 INPP5D SWAP70 SGK3 SLITRK3 ACRBP DRC7 VPS33B FCGBP FKBP1B CLIP3 GJA4 NADSYN1 ATAD3C DIP2A NFKB1 GRIK2 CHRAC1 NR4A3 CLIC6 KCNJ5 MORN2 NICN1 BCL2L11 IL5RA SLC38A8 MRTO4 ERICH3 MSR1 ATP6V1H ARHGEF9 MAX HMGCR ATP7A EFCAB10 CKLF PNMA8B SCAMP2 TGFBI PER1 TES GABPB2 PIK3R5 CALY PPP2R1B ZNF274 NCAPG CDK5RAP2 MRPL28 RNF217 IQGAP1 GRM1 TYROBP NELL1 MECR DNAL4 MRTFB MAP4K4 STOML1 FNBP1 DTNB ARPC5L EVI2B NYNRIN EGR3 OR4D1 DMRT2 JDP2 PLK2 PHF19 GOLGA8B PAK2 ZNF24 HIP1 ID3 ITGA5 MAP3K3 NELL2 ZBTB34 SYN2 ISG20 NMNAT2 ZSCAN29 CELSR1 TMEM59L INSR PLEKHB1 STAG1 DIPK2B LAMP2 CDK19 TMEM63A HSD17B1 RAB30 RMI2 PLPP2 PTH2R SEPTIN10 CLEC5A LRRC53 KCNIP4 SLC26A9 RAB3IL1 MDM2 MINDY1 TESPA1 PARP4 ATRNL1 COG1 TOB2 ABCA6 CDKN1C TREM2 RFTN2 TUBB2A CLDN15 SP1 DOCK8 SHKBP1 CDH3 MTFR1 KAZALD1 TRIP10 ANXA9 CADPS2 PIP4K2A CD84 GAB1 POGK SIPA1 ZNF621 RDX CNKSR3 KAT6A RBFOX1 LRRC1 CFAP263 SLC10A4 TNFAIP8 FOXO4 DDIT4 VSTM5 MORC4 OLFML2B NPY5R CD68 PCSK2 STAG2 NWD2 CAMKK2 TMEM273 TJP3 APOBR PRICKLE1 ZMYND10 TMEM177 CYTIP FCGR2C OGA REST ATP5MC1 CGREF1 PHYHIP CEACAM1 PIEZO2 ZNF652 HMG20B KDM6A MID1IP1 NCAPD2 KANSL1L SMC1A TMEM9 RNF152 RTF1 SALL1 ATF7 TBC1D2 ATM MAP3K19 ACOT7 LZTS2 DGKB UBE2V1 RNASE6 ERBIN C5AR1 ZBTB5 PRRT2 MAPKAPK2 LIFR CTSS SGIP1 SLC51B JAKMIP1 PLIN3 RHBDD2 MAFF SGF29 AGBL1 PCDH19 IVNS1ABP LSP1 FMNL3 TMC6 MUSK FCHO1 RASGRP3 PLXNB3 SHROOM1 RNFT2 MRPS11 ENC1 SLC5A3 SIGLEC8 SGK1 MPST IFNLR1 PZP DDX10 GZMM RAB42 CRYAB LTBP2 PPFIBP2 LOC112694756 AMY2A C21orf91 ZBED6 DRP2 ATG16L2 CASC3 SERHL2 EFHD1 CDH9 PCYOX1L TSPYL2 UAP1L1 PAPOLA AMER2 CAMK1G CNTN2 MYO1F TARBP1 SIGLEC1 NEK9 PLOD3 H2BC21 WHRN HMBOX1 CERS2 DDX39A ASPA RBL1 PLXND1 GYPC REEP4 ACSL1 DRD5 FTSJ1 TLN1 MRPS23 SYN1 PRMT2 CRACDL PPM1D TNFRSF12A SOAT1 STK10 ROCK1 FRYL PIDD1 SYNGR2 HBP1 PPP2R1A PRRG1 NPC1 ARHGEF28 MYO9B FAM53B TOMM40L TINAGL1 TMC8 CDC42EP2 PLEKHA4 MXI1 OLFM4 CREB5 PAXBP1 ENGASE HTATIP2 SPN SLC39A10 ZBTB16 CYP20A1 MTMR10 KCNV1 CEP135 MEGF10 CRYBG3 ADAMTS3 DOCK2 ANP32B GRN ITGA10 MKNK2 SLC38A10 ECE1 ARRDC2 SLC44A1 TBX6 RFFL TLR5 KLHL6 VPREB3 ADAMTS2 LILRB5 TNS1 IL2RG SRPK3 SRGAP1 KIF19 PTMA RFK SFRP1 TRIM65 DNAJC5G ADD2 SHROOM4 AMPD3 CHST3 BLCAP KCNE1 RASSF3 RGS3 GABRR2 ABCC12 RENBP BTC CARD8 LCLAT1 MCL1 RASSF9 CMTM3 CPM RALGDS FRMD4B ZNF90 MTMR1 BTN3A2 DOCK5 SERPINA5 SLC6A12 PELI2 DEK RAPGEF3 ALX3 RASAL3 FAM222A COL23A1 POLA1 KCNJ2 DTHD1 MS4A8 SASH1 SEC22A HNRNPA2B1 POLK NFKBIA USP11 IP6K3 ANKRD42 MYBL1 UCHL1 NKX2-2 PROSER2 ASIP FAM241B ARHGAP9 RNF125 HEXD LILRA2 RNF169 CSRP1 DPY19L4 TTC8 DIP2B GDPD3 TGFB1I1 RUNDC3B PPFIA2 TMEM119 PPP1R15B SLC4A2 RBL2 LRRC63 MOCS1 SYNM C11orf87 LDLRAP1 SLC7A7 AARSD1 CYP2E1 LCORL CRMP1 WASHC4 GABRA3 CDH19 ABCC2 CPT1B SIK1 TJAP1 RTKN ARK2C TIMELESS DNAJB1 THEMIS2 IKZF2 TMEM140 DLG3 DNAAF3 S100A4 NOS1AP SLX1A SOX10 ITGA11 ITPRID2 BMP1 CALB1 TRIM56 CEP350 CCR6 MITD1 TTYH2 KLF7 CPQ ADAT2 OR7C1 LRIT2 BABAM2 YWHAZ FBXL4 DNAH3 MANBA PPP1R7 OLR1 TNFRSF10A MGAT1 HOOK2 TCF12 SPTLC2 PCF11 VWA3B SH2D6 BAZ1A GJC1 CLIC4 PTPN3 CAVIN1 PREX1 ANLN RGS1 PROC ARHGAP8 MYO1E ITGAL FBXL7 PISD SERPINE1 SLC45A3 PTK2B ATP5IF1 RWDD2B RIN3 TTC31 TAF3 GFAP C15orf62 CUX1 SLC4A9 PHF3 ANKRD18A SAP25 AGBL4 CLK1 UNC13D MAK OCIAD2 SIRPB2 ANO3 TTLL1 RTN4IP1 ADAM10 PTAFR ZBTB37 VSTM2L IGFN1 MS4A14 SAMD10 ATF3 GLTP CLDND1 NRN1 OTULIN VMO1 C1orf216 CBFB CCKBR MDH2 TTC39C CXCL16 REEP3 YBX1 ORC6 TMEM150A LAMB1 NTRK3 ARHGEF10 PXK ENO4 LRRC20 ST6GALNAC3 LGALS9 TFEB ITPRIP DGAT2 HSPA2 DNAH8 SLC35D4 WDHD1 MORN4 NFATC3 AFF1 RHOV KTN1 SPACDR PARVG ABRACL HIGD1C LCN6 ARAP2 GAB2 RESF1 FJX1 COP1 CLN3 ABCA8 HP1BP3 CFAP92 ADIPOR2 CAPN3 CRTAP ZCCHC12 TPBGL FNDC1 HAUS5 SYP NDST3 CENPF PAN2 ELF1 CHCHD6 CYREN WASF1 MAGEE1 CRY2 CCK SLC1A5 PTGES3L-AARSD1 ADARB2 ZFP36L2 PCDH7 CSRNP1 FZD5 MAP3K11 ZNF644 RBM7 PRDM1 FXYD5 PFKM RELN CREB3L2 METTL25B LAMA2 ARF3 OLFM1 BOK NDRG1 INHBA JMJD6 TAFA4 ACTL6A CHGB BRCA1 CD22 SMYD3 USP40 ENPP1 ELF2 CADPS ZDHHC23 AP1S1 SLC37A2 PRAM1 SIRT1 HEYL EPS8 PDK4 GPR83 TAFA1 DNAAF11 CHD1 ATP11C ZBTB7B RPS6KA1 MITF ABCA9 POLD1 RSPH9 TRMT13 ZC3H11A CR1 OSCP1 CDKN2C NIPSNAP1 HUWE1 SOS2 SMIM35 UHRF1 TNFSF14 LOC122539214 C2orf80 UROS RNF112 TJP2 ZBTB1 CGN SHB SIK2 IL10RA SLC22A25 IRF2BP2 ERBB3 AMOTL1 RIPOR3 PPP3R1 C10orf90 MAN2A1 MOB3B EDA SMAD5 FAM107B CDC25B SLC1A6 QKI H2AC11 ITGB1 FIBCD1 KIF1C FMNL2 ARHGAP45 HSPB7 CACNB2 ST6GALNAC5 VMAC ANKRD40 SIDT1 CADM3 MIER3 PLXNB1 PABPC1 NKX6-2 PCED1A TRIM54 PPP4R1 BMF C2orf68 TMOD1 GIPR ICA1 MLKL PRSS3 TGFB3 ATP11A ARHGEF1 REL CIAPIN1 BAZ2B TMEM130 PCSK6 FDX2 KLK5 BFSP1 MAPRE3 EMP3 SERPINH1 LRFN5 CSF1 KANK2 PRKX MARCO CLDN16 CACNG1 CDCP1 SH2D5 RNF128 RNF213 DUSP1 SPSB1 CKLF-CMTM1 ADAMTSL3 SERPINF2 BSCL2 GPRC5B VEZF1 HYKK CYP27A1 NME1 LRP2 NSG2 KEAP1 ARF1 TSPAN7 TASP1 GJD3 SYNE3 SLC30A3 SMIM10L2A RUNX3 DPCD ALOX15B DYSF FANCC SNRNP48 GPI DRC3 CD37 CA10 HMOX1 ALDOA SPR PRRG4 PTPN7 SPAG6 GOLGA8A CDK18 CFD OTUD7B PPME1 NHEJ1 NCOA3
